Paper: PMC12306095
Source: Rummagene, which extracts columns of genes from supplementary tables. Genes are given as human symbols even where the study used another organism, and not in the table's order.

Column: 13023_2025_3911_MOESM1_ESM.docx-0-Gene
Genes (42): KRT9, LGALS3, ARPC2, EFTUD2, PSMB4, CLU, FABP4, PSMC3, HNRNPU, NPM1, SNCA, TXN, S100A6, NONO, KRT5, RPL7, KRT2, HMGB2, SMPX, UBE2V2, HINT1, STRAP, ILF2, KRT16, PSMC4, SRSF1, S100A4, DNPH1, SDR39U1, SFPQ, GPS1, HNRNPUL2, CUL3, HSPB1, PRMT5, PKM, RPS17, H1-5, NOL3, PLCD4, ALAD, MLIP

Column: 13023_2025_3911_MOESM2_ESM.docx-0-Gene
Genes (79): ATP1A1, CACNA1S, CASQ2, NONO, SERPING1, AP1B1, RARS1, CUL3, HBA1, KRT16, BGN, KRT10, SLC2A1, HP, SERPIND1, ALB, DCN, EFTUD2, COQ9, NDUFB8, NEXN, CFH, PLIN1, FGA, ASPN, SUCLG1, HINT1, HSPB1, TUBA8, KRT1, DARS1, CAT, NDUFB11, HMGCS2, SMPX, SLC4A1, APOA1, SERPINC1, KRT5, FAH, RPL15, COX5A, KRT6B, PLG, HBB, CA2, RPS17, BPGM, ATP5F1D, FN1, CD59, NDUFA6, KRT6C, KRT2, ARF1, ALAD, COX6B1, NOL3, VPS13A, ANK1, KRT9, MYH14, MPZ, CFB, CYCS, PYGL, EFEMP1, TF, NDUFV2, HNRNPU, EPB42, FGB, RAC1, COL4A2, PSMB4, SNCA, SPTB, F13A1, ACADVL
